Paper: PMC8994511 (part 3 of 8)
Source: Rummagene, which extracts columns of genes from supplementary tables. Genes are given as human symbols even where the study used another organism, and not in the table's order.

Column: NIHMS1780714-supplement-7.xlsx-TableS6B_BTM_gene_list-Unnamed_30
Caption: (GSEA) on genes annotated in a modular transcriptional repertoire according to their biological functions (**Tables S6A**)
Genes (37): ANTXR2 CALCRL CD274 CD40 CD58 CD80 COLEC12 CSF2RB ELOVL7 EREG F11R GPR157 IFI27 IFI6 IL13RA1 IL3RA ITGB8 KITLG LAMP2 LRRC32 LY75 NINJ1 NRP2 PDCD1LG2 PRRG4 RNF144B SGPP2 SIGLEC1 SLC31A2 SLC41A2 SLC43A2 SLCO5A1 TGFA TMCC3 TMEM140 TNFSF13B TTYH2

Column: NIHMS1780714-supplement-7.xlsx-TableS6B_BTM_gene_list-Unnamed_31
Caption: (GSEA) on genes annotated in a modular transcriptional repertoire according to their biological functions (**Tables S6A**)
Genes (74): ABCA6 ABCC3 ABHD12 ACE ADAM12 ADAM9 ATP1B1 CCRL2 CD151 CD1A CD1B CD1C CD1E CD86 CD9 CH25H CLDN23 CLEC10A CRIM1 CSF1R DCSTAMP DENND1B EMP1 ENG FCER1A FZD1 FZD5 GPNMB GPR137B HLA-DMA HLA-DQB1 IFNGR1 IGSF6 IL1R1 IL1R2 ITGAX ITPRIPL2 JAG1 KMO LHFPL2 LPCAT2 LRFN4 MCUR1 MFSD1 NRP1 P2RY6 PLD3 PLXDC2 PLXND1 PSEN2 PTGFRN SERINC5 SFXN3 SLAMF8 SLC1A3 SLC26A11 SLC27A3 SLC36A1 SLC38A6 SLC49A4 SLC7A11 SLC7A8 SLCO2B1 SPINT2 SRD5A3 STAB1 SUCNR1 TACSTD2 TMEM144 TMEM255A TMEM51 TREM2 TSPAN15 TTYH3

Column: NIHMS1780714-supplement-7.xlsx-TableS6B_BTM_gene_list-Unnamed_32
Caption: (GSEA) on genes annotated in a modular transcriptional repertoire according to their biological functions (**Tables S6A**)
Genes (17): ASPH CD74 CYP1B1 FAR2 HLA-DPA1 HLA-DPB1 HLA-DQA1 HLA-DQB1 HLA-DRA HLA-DRB1 HLA-DRB4 HMOX1 ITPR3 PLAUR PTGS2 RTN1 SLC27A2

Column: NIHMS1780714-supplement-7.xlsx-TableS6B_BTM_gene_list-Unnamed_33
Caption: (GSEA) on genes annotated in a modular transcriptional repertoire according to their biological functions (**Tables S6A**)
Genes (83): ABCA6 ABCC3 ABHD12 ACE ADAM12 ADAM9 AGPAT3 ALCAM ATP1B1 ATP1B2 CALCRL CCRL2 CD151 CD1A CD1B CD1E CD274 CD58 CD83 CD9 CLDN23 COLEC12 CRIM1 CSF2RB CXCL16 DCSTAMP DENND1B EMP1 FPR3 FZD5 GJB2 GPNMB GPR137B GPR157 GRINA HLA-DQA1 HLA-DQB1 IL1R1 ITPRIPL2 JAG1 KMO LAMP2 LHFPL2 LRFN4 LRP11 MFSD12 MSR1 NRP1 NRP2 OLR1 P2RY6 PDCD1LG2 PLPP3 PRRG4 PSEN2 PTGFRN RAMP1 RPS5 SDC2 SIGLEC1 SLAMF8 SLC1A3 SLC36A1 SLC38A6 SLC41A2 SLC49A4 SLC6A6 SLC7A11 SLC7A8 SLCO2B1 SPINT2 SRD5A3 SUCNR1 TACSTD2 TFRC TGFA TM2D2 TMEM158 TMEM255A TMEM51 TNFRSF11A TREM2 TSPAN33

Column: NIHMS1780714-supplement-7.xlsx-TableS6B_BTM_gene_list-Unnamed_34
Caption: (GSEA) on genes annotated in a modular transcriptional repertoire according to their biological functions (**Tables S6A**)
Genes (11): MBNL2 NRAS PHTF2 PIK3C2A RNF6 RPS6KB1 SRP9 UBE2Q2 UBR1 USP1 ZBTB41

Column: NIHMS1780714-supplement-7.xlsx-TableS6B_BTM_gene_list-Unnamed_35
Caption: (GSEA) on genes annotated in a modular transcriptional repertoire according to their biological functions (**Tables S6A**)
Genes (11): BIRC3 C1QC C2 CD38 DDX60 IFIH1 IRF7 PLSCR1 RIGI RSAD2 SERPING1

Column: NIHMS1780714-supplement-7.xlsx-TableS6B_BTM_gene_list-Unnamed_36
Caption: (GSEA) on genes annotated in a modular transcriptional repertoire according to their biological functions (**Tables S6A**)
Genes (35): ATF3 BCL2A1 CCL20 CCL8 CSF2RA CSF2RB CXCL11 DAPK1 DOCK4 DSE FAM20C HERC5 HESX1 HLX IFI27 IFIH1 IFIT1 IFIT2 IFIT3 IFNGR2 IL18 LAMP3 MGST1 MX2 PARP9 PDGFC PDGFRL PRKAR2B PRRG4 RBM47 RSAD2 SERPING1 SIGLEC1 ST3GAL6 TNFAIP6

Column: NIHMS1780714-supplement-7.xlsx-TableS6B_BTM_gene_list-Unnamed_37
Caption: (GSEA) on genes annotated in a modular transcriptional repertoire according to their biological functions (**Tables S6A**)
Genes (21): AIF1 CD53 EVI2B FGL2 FYB1 GIMAP6 HCLS1 HLA-DMA HLA-DPB1 HLA-DRA HLA-DRB1 IL10RA IRF8 ITGA4 ITGAL ITGAM ITGB2 PLEK PTPRC SELL SLA

Column: NIHMS1780714-supplement-7.xlsx-TableS6B_BTM_gene_list-Unnamed_38
Caption: (GSEA) on genes annotated in a modular transcriptional repertoire according to their biological functions (**Tables S6A**)
Genes (18): ADAM9 B3GNT5 CA2 CAPG CLEC10A CLEC5A CTSB CTSL DAB2 EMILIN2 FAM20C FCER1A GGTA1 IL1R1 JAG1 PGD RRAGD TACSTD2

Column: NIHMS1780714-supplement-7.xlsx-TableS6B_BTM_gene_list-Unnamed_39
Caption: (GSEA) on genes annotated in a modular transcriptional repertoire according to their biological functions (**Tables S6A**)
Genes (11): AP1S2 CD68 CTSB CTSD CTSH CTSS GAA NPC2 PSAP SLC11A1 SORT1

Column: NIHMS1780714-supplement-7.xlsx-TableS6B_BTM_gene_list-Unnamed_40
Caption: (GSEA) on genes annotated in a modular transcriptional repertoire according to their biological functions (**Tables S6A**)
Genes (15): BCL3 CCL5 CCN2 CD83 EBI3 FUT7 ICAM1 IL23A MAP3K8 NFKB2 NFKBID RELB SAMSN1 TNF VCAM1

Column: NIHMS1780714-supplement-7.xlsx-TableS6B_BTM_gene_list-Unnamed_41
Caption: (GSEA) on genes annotated in a modular transcriptional repertoire according to their biological functions (**Tables S6A**)
Genes (17): CD4 CD74 HLA-A HLA-B HLA-C HLA-DPA1 HLA-DPB1 HLA-DQA1 HLA-DQB1 HLA-DRA HLA-DRB1 HLA-DRB4 HLA-E HLA-F HLA-G TLR7 TLR8

Column: NIHMS1780714-supplement-7.xlsx-TableS6B_BTM_gene_list-Unnamed_42
Caption: (GSEA) on genes annotated in a modular transcriptional repertoire according to their biological functions (**Tables S6A**)
Genes (13): AIF1 CD53 EVI2B FYB1 HLA-DMA HLA-DMB HLA-DRA HLA-DRB1 ICAM1 ITGB2 LAPTM5 PLEK PTPRC

Column: NIHMS1780714-supplement-7.xlsx-TableS6B_BTM_gene_list-Unnamed_43
Caption: (GSEA) on genes annotated in a modular transcriptional repertoire according to their biological functions (**Tables S6A**)
Genes (17): ANPEP BASP1 CXCL1 CXCL8 DRAM1 G0S2 IL13RA1 IL1B IL1RN MARCKS NIBAN1 NINJ1 SIRPA SLC15A3 SLC31A2 SOD2 TNFAIP2

Column: NIHMS1780714-supplement-7.xlsx-TableS6B_BTM_gene_list-Unnamed_44
Caption: (GSEA) on genes annotated in a modular transcriptional repertoire according to their biological functions (**Tables S6A**)
Genes (10): AP1S2 ASGR1 ASGR2 BCL6 IL1R2 PCTP SLC40A1 TBXAS1 TLR8 TNFSF13B

Column: NIHMS1780714-supplement-7.xlsx-TableS6B_BTM_gene_list-Unnamed_45
Caption: (GSEA) on genes annotated in a modular transcriptional repertoire according to their biological functions (**Tables S6A**)
Genes (24): ABCB6 ABCG2 AQP1 AQP9 ATP1B2 CD36 CDH1 DAPK1 HK3 HMOX1 KCNH2 NLRP3 RHAG SLC11A1 SLC14A1 SLC15A3 SLC22A4 SLC25A21 SLC31A2 SLC4A1 SLC7A7 TLR2 TLR4 VDR

Column: NIHMS1780714-supplement-7.xlsx-TableS6B_BTM_gene_list-Unnamed_46
Caption: (GSEA) on genes annotated in a modular transcriptional repertoire according to their biological functions (**Tables S6A**)
Genes (14): C1QA C1QB C1QC CD58 CD86 HLA-DQA1 HLA-DQB1 ITGAX LY96 OLR1 SIRPA TLR8 TUBB TYROBP

Column: NIHMS1780714-supplement-7.xlsx-TableS6B_BTM_gene_list-Unnamed_47
Caption: (GSEA) on genes annotated in a modular transcriptional repertoire according to their biological functions (**Tables S6A**)
Genes (14): BCL3 BIRC3 CCL5 EBI3 FUT7 ICAM1 IL1RN IL23A LTB NFKB2 NFKBIA PRKCD RELB TNIP3

Column: NIHMS1780714-supplement-7.xlsx-TableS6B_BTM_gene_list-Unnamed_48
Caption: (GSEA) on genes annotated in a modular transcriptional repertoire according to their biological functions (**Tables S6A**)
Genes (10): ANPEP CD1A CD1B CD1C CD1E CD9 CSF1R CSF2RA IL1R1 IL1R2

Column: NIHMS1780714-supplement-7.xlsx-TableS6B_BTM_gene_list-Unnamed_49
Caption: (GSEA) on genes annotated in a modular transcriptional repertoire according to their biological functions (**Tables S6A**)
Genes (59): BCL11B CCL5 CD2 CD247 CD27 CD28 CD3D CD3E CD3G CD6 CD7 CD96 EOMES ETS1 FLT3LG GATA3 GIMAP6 GIMAP7 GNLY GPR171 GZMA GZMB GZMH GZMK GZMM ICOS IL32 IL7R ITK ITM2A KLRB1 LAT LCK LEF1 MAL NCOR2 NELL2 NKG7 NLRC3 PRF1 PRKCH PRKCQ PTPRCAP RASGRP1 RORA SAMD3 SH2D1A SIRPG SIT1 SLA2 TARP TIGIT TRA TRAT1 TRD UBASH3A XCL1 XCL2 ZAP70

Column: NIHMS1780714-supplement-7.xlsx-TableS6B_BTM_gene_list-Unnamed_50
Caption: (GSEA) on genes annotated in a modular transcriptional repertoire according to their biological functions (**Tables S6A**)
Genes (49): BCL11B CAMK4 CCL5 CCR7 CD2 CD247 CD27 CD28 CD3D CD3E CD3G CD5 CD7 CD8A CD8B CORO1A CRTAM DPP4 EOMES GATA3 ICOS IKZF1 IL12RB1 IL21R IL7R ITK ITPR3 KLRK1 LCK LEF1 MS4A1 NCOR2 NLRC3 PRKCH PRKCQ PTPN22 RASGRP1 RHOH RORA SIRPG SIT1 SLA2 SLAMF1 SLAMF7 TCF7 THEMIS TIGIT TXK ZAP70

Column: NIHMS1780714-supplement-7.xlsx-TableS6B_BTM_gene_list-Unnamed_51
Caption: (GSEA) on genes annotated in a modular transcriptional repertoire according to their biological functions (**Tables S6A**)
Genes (49): ADGRG1 ARL4C CCL5 CD247 CD96 CLIC3 CST7 CTSW EOMES FASLG FCGR3B FGFBP2 GIMAP7 GNLY GZMA GZMB GZMH GZMM HOPX IL18RAP IL2RB ITK KLRB1 KLRC1 KLRD1 KLRF1 KLRK1 MYBL1 NKG7 NLRC3 PLEKHF1 PRF1 PRKCH PRKCQ PTGDR RORA S1PR5 SAMD3 SH2D2A SLAMF7 STAT4 TARP TBX21 TGFBR3 TRA TRD XCL1 XCL2 ZAP70

Column: NIHMS1780714-supplement-7.xlsx-TableS6B_BTM_gene_list-Unnamed_52
Caption: (GSEA) on genes annotated in a modular transcriptional repertoire according to their biological functions (**Tables S6A**)
Genes (23): BIN2 CCR7 CD2 CD247 CD3D CD3E CD3G CD4 CD52 GIMAP6 HLA-DRA HLA-DRB1 IL12RB1 IL2RG ITK LCK PRKACB PRKAR1B PTPRC TRA TRAF3IP3 TRAT1 ZAP70

Column: NIHMS1780714-supplement-7.xlsx-TableS6B_BTM_gene_list-Unnamed_53
Caption: (GSEA) on genes annotated in a modular transcriptional repertoire according to their biological functions (**Tables S6A**)
Genes (34): ADGRG1 CDC20 CDCA5 CDCA7 CDK1 CENPK CENPM CEP55 CHAC2 CXCR6 DEPDC1B ENO2 FBXO5 GRAP2 HNRNPLL IFNG KIF11 KIF20A LAG3 MAD2L1 MCM6 MELK NDC80 NUF2 PCLAF RNF144A RRM2 TACC3 TOP2A TYMS UBE2T UHRF1 ZEB1 ZNF367

Column: NIHMS1780714-supplement-7.xlsx-TableS6B_BTM_gene_list-Unnamed_54
Caption: (GSEA) on genes annotated in a modular transcriptional repertoire according to their biological functions (**Tables S6A**)
Genes (31): CCL5 CCR5 CD247 CD3D CD3E CD3G CRTAM CXCR3 GPR171 GZMA ICOS IFNG IL12RB1 IL18R1 ITK LCK NKG7 NLRC3 PTPN7 PTPRCAP SIRPG SLA2 SLAMF1 SLAMF7 SP140 STAT4 TARP TIGIT TRA TRAT1 ZAP70

Column: NIHMS1780714-supplement-7.xlsx-TableS6B_BTM_gene_list-Unnamed_55
Caption: (GSEA) on genes annotated in a modular transcriptional repertoire according to their biological functions (**Tables S6A**)
Genes (18): CD28 CD3G DPP4 GATA3 GPR171 GRAP2 GZMK HNRNPLL IL32 ITM2A LAT LCK MAL PKIA SIT1 TRAT1 UBASH3A UQCC2

Column: NIHMS1780714-supplement-7.xlsx-TableS6B_BTM_gene_list-Unnamed_56
Caption: (GSEA) on genes annotated in a modular transcriptional repertoire according to their biological functions (**Tables S6A**)
Genes (48): ADGRG5 ADRB2 ATP8B4 ATP9A CX3CR1 DLL1 ELOVL6 ENPP5 FASLG GPR82 HAVCR2 IL12RB2 IL18R1 IL18RAP IL2RB KIR2DL1 KIR2DL2 KIR2DL3 KIR2DL5A KIR2DS1 KIR2DS2 KIR2DS3 KIR2DS4 KIR2DS5 KIR3DL1 KIR3DL3 KIT KLRC3 KLRF1 KLRK1 NCAM1 NCR1 PDGFRB PLAAT4 PSMD1 PTGDR PTGER2 PVRIG S1PR5 SLAMF7 SLC7A5 SLCO4C1 SYNGR3 TGFBR3 TIE1 TMEM64 TNFSF11 TNFSF14

Column: NIHMS1780714-supplement-7.xlsx-TableS6B_BTM_gene_list-Unnamed_57
Caption: (GSEA) on genes annotated in a modular transcriptional repertoire according to their biological functions (**Tables S6A**)
Genes (12): CD3D CD3E CD40LG CD8A CXADR ITGA4 LILRB1 LILRB2 LILRB3 LILRB4 TYROBP VCAM1

Column: NIHMS1780714-supplement-7.xlsx-TableS6B_BTM_gene_list-Unnamed_58
Caption: (GSEA) on genes annotated in a modular transcriptional repertoire according to their biological functions (**Tables S6A**)
Genes (13): ATP8B2 CAMK4 CD96 ETS1 KLF12 LCK LEF1 NELL2 PRKCQ RASGRP1 RORA THEMIS ZMYND11

Column: NIHMS1780714-supplement-7.xlsx-TableS6B_BTM_gene_list-Unnamed_59
Caption: (GSEA) on genes annotated in a modular transcriptional repertoire according to their biological functions (**Tables S6A**)
Genes (27): ACTN1 APOBEC3B CDC45 CDCA3 CDCA7 CDK1 CDK6 CDT1 DHCR24 DTL GGH GINS1 GNB4 KIF20A KIF4A MYB PCLAF RAD51 RRM2 SHCBP1 SLC27A2 TOP2A TST TYMS UHRF1 ZNRF1 ZWINT

Column: NIHMS1780714-supplement-7.xlsx-TableS6B_BTM_gene_list-Unnamed_60
Caption: (GSEA) on genes annotated in a modular transcriptional repertoire according to their biological functions (**Tables S6A**)
Genes (19): ANLN BRCA1 BRCA2 CDCA2 CDCA7 CDKN3 CENPM CEP55 DEPDC1B DSCC1 FANCD2 FANCI FANCL GINS1 GINS2 HMMR NCAPG2 POLE2 UBE2T

Column: NIHMS1780714-supplement-7.xlsx-TableS6B_BTM_gene_list-Unnamed_61
Caption: (GSEA) on genes annotated in a modular transcriptional repertoire according to their biological functions (**Tables S6A**)
Genes (27): ANKH CCDC167 CD2 CD28 CD320 CD3E CD3G CD6 CLEC2D CXCR6 FLT3LG GIMAP2 GPR171 ICOS ITM2A LAG3 LRRN3 MAL NDFIP2 NPDC1 PTPRCAP SIRPG SIT1 SLC37A3 SLC38A1 TMEM106C TMEM263

Column: NIHMS1780714-supplement-7.xlsx-TableS6B_BTM_gene_list-Unnamed_62
Caption: (GSEA) on genes annotated in a modular transcriptional repertoire according to their biological functions (**Tables S6A**)
Genes (16): CDC6 CENPE CENPF DONSON EZH2 GMNN KIF14 MASTL NCAPH PLK4 RAD51 RBBP8 RRM1 SPDL1 TRIP13 ZNF367

Column: NIHMS1780714-supplement-7.xlsx-TableS6B_BTM_gene_list-Unnamed_63
Caption: (GSEA) on genes annotated in a modular transcriptional repertoire according to their biological functions (**Tables S6A**)
Genes (13): CCDC167 CD28 CD3G CLDND1 GPR15 GPR171 IL17RB ITM2A MAL SIT1 SLC37A3 SLC4A7 TMEM200A

Column: NIHMS1780714-supplement-7.xlsx-TableS6B_BTM_gene_list-Unnamed_64
Caption: (GSEA) on genes annotated in a modular transcriptional repertoire according to their biological functions (**Tables S6A**)
Genes (13): CD3E CD5 GATA3 GFI1 LAG3 LCK LPXN PTPN6 PTPRC SELL SPI1 UNC93B1 XCL1

Column: NIHMS1780714-supplement-7.xlsx-TableS6B_BTM_gene_list-Unnamed_65
Caption: (GSEA) on genes annotated in a modular transcriptional repertoire according to their biological functions (**Tables S6A**)
Genes (11): APBB1 ASRGL1 BCL11B CD3E CD4 CHI3L2 PCSK5 SH2D1A SLC40A1 TCF4 UBASH3A

Column: NIHMS1780714-supplement-7.xlsx-TableS6B_BTM_gene_list-Unnamed_66
Caption: (GSEA) on genes annotated in a modular transcriptional repertoire according to their biological functions (**Tables S6A**)
Genes (12): BCL11B CD28 ITK LRRN3 MAL NOG RASGRP1 SH2D1A SPOCK2 TCF7 TXK UBASH3A

Column: NIHMS1780714-supplement-7.xlsx-TableS6B_BTM_gene_list-Unnamed_67
Caption: (GSEA) on genes annotated in a modular transcriptional repertoire according to their biological functions (**Tables S6A**)
Genes (10): BCL2 CCR7 IL2RG IL7R ITK JAK3 LCK LTB NCOR2 PTPRCAP

Column: NIHMS1780714-supplement-7.xlsx-TableS6B_BTM_gene_list-Unnamed_68
Caption: (GSEA) on genes annotated in a modular transcriptional repertoire according to their biological functions (**Tables S6A**)
Genes (24): ADGRG1 CD247 CD7 CD96 IL2RB KIR2DL1 KIR2DL2 KIR2DL3 KIR2DL5A KIR2DS1 KIR2DS2 KIR2DS3 KIR2DS4 KIR2DS5 KIR3DL1 KIR3DL3 KLRB1 KLRF1 KLRK1 NKG7 PVRIG S1PR5 TARP TGFBR3

Column: NIHMS1780714-supplement-7.xlsx-TableS6B_BTM_gene_list-Unnamed_69
Caption: (GSEA) on genes annotated in a modular transcriptional repertoire according to their biological functions (**Tables S6A**)
Genes (11): CD40LG CLEC2D DENND2D DPP4 FGFBP2 HOPX LBH LRRN3 PLEKHF1 SLC38A1 TC2N

Column: NIHMS1780714-supplement-7.xlsx-TableS6B_BTM_gene_list-Unnamed_70
Caption: (GSEA) on genes annotated in a modular transcriptional repertoire according to their biological functions (**Tables S6A**)
Genes (11): ABLIM1 BCL2 ETS1 FASLG ITK ITM2A PRKCH PRKCQ SH2D1A SIRPG SPOCK2

Column: NIHMS1780714-supplement-7.xlsx-TableS6B_BTM_gene_list-Unnamed_71
Caption: (GSEA) on genes annotated in a modular transcriptional repertoire according to their biological functions (**Tables S6A**)
Genes (14): ATF3 EGR1 FASLG FOS FOSB GZMB IFNG IL2RA JUN JUNB PRF1 TNF TNFRSF4 TNFRSF9

Column: NIHMS1780714-supplement-7.xlsx-TableS6B_BTM_gene_list-Unnamed_72
Caption: (GSEA) on genes annotated in a modular transcriptional repertoire according to their biological functions (**Tables S6A**)
Genes (12): AURKB CCNA2 CDCA3 CYB5B HASPIN MELK RAD51C RAD54L SPDL1 STMN1 SUV39H1 TK1

Column: NIHMS1780714-supplement-7.xlsx-TableS6B_BTM_gene_list-Unnamed_73
Caption: (GSEA) on genes annotated in a modular transcriptional repertoire according to their biological functions (**Tables S6A**)
Genes (16): CARD11 CD244 CD247 CD96 ITK KIR2DL1 KIR2DL2 KIR2DL3 KIR2DL4 KIR2DS1 KIR2DS2 KIR3DL1 KLRD1 KLRK1 PRKCQ ZAP70

Column: NIHMS1780714-supplement-7.xlsx-TableS6B_BTM_gene_list-Unnamed_74
Caption: (GSEA) on genes annotated in a modular transcriptional repertoire according to their biological functions (**Tables S6A**)
Genes (44): ABCB4 ADAM28 AFF3 BANK1 BCL11A BLK BTLA CD19 CD200 CD22 CD24 CD72 CD79A CD79B CR2 CXCR5 E2F5 EBF1 FCER2 FCRL1 FCRL2 FCRL5 FCRLA HLA-DOB KLHL14 MACROD2 MS4A1 NIBAN3 P2RX5 PAX5 PCDH9 PKIG PLEKHG1 PLPP5 PNOC PTPRK RALGPS2 RUBCNL SPIB STAP1 TCF4 TCL1A TSPAN13 VPREB3

Column: NIHMS1780714-supplement-7.xlsx-TableS6B_BTM_gene_list-Unnamed_75
Caption: (GSEA) on genes annotated in a modular transcriptional repertoire according to their biological functions (**Tables S6A**)
Genes (34): BANK1 BCL11A BLNK CD180 CD19 CD24 CD79A CD79B CDK14 CELSR1 CR2 CXCR5 DENND5B EBF1 FCGR2B FCRL5 FCRLA HLA-DOB IGK KLF8 KLHL14 MS4A1 PAWR PAX5 PKIG PLEKHG1 PNOC POU2AF1 PTPRK RALGPS2 SP140 TCF4 TCL1A TPD52

Column: NIHMS1780714-supplement-7.xlsx-TableS6B_BTM_gene_list-Unnamed_76
Caption: (GSEA) on genes annotated in a modular transcriptional repertoire according to their biological functions (**Tables S6A**)
Genes (24): ALOX5 BTK CD180 CD24 CD69 CDK14 CELSR1 DENND5B FCGR2B FCMR FCRL3 FCRL5 FCRLA HHEX HLA-DOA HLA-DQA1 IGK IGL MEF2C PAWR PNOC TBC1D9 TPD52 VPREB3

Column: NIHMS1780714-supplement-7.xlsx-TableS6B_BTM_gene_list-Unnamed_77
Caption: (GSEA) on genes annotated in a modular transcriptional repertoire according to their biological functions (**Tables S6A**)
Genes (12): BTK CD180 CDK14 CELSR1 CIITA CPNE5 FCMR HLA-DOA MEF2C PAWR TLR10 TPD52

Column: NIHMS1780714-supplement-7.xlsx-TableS6B_BTM_gene_list-Unnamed_78
Caption: (GSEA) on genes annotated in a modular transcriptional repertoire according to their biological functions (**Tables S6A**)
Genes (20): ABCB4 ADAM28 BTLA CD19 CD200 CD22 CD72 CD79A CD79B CR2 CXCR5 FCRL1 FCRL2 HLA-DOB MS4A1 P2RX5 PCDH9 PLPP5 PTPRK TSPAN13

Column: NIHMS1780714-supplement-7.xlsx-TableS6B_BTM_gene_list-Unnamed_81
Caption: (GSEA) on genes annotated in a modular transcriptional repertoire according to their biological functions (**Tables S6A**)
Genes (16): ACAT1 BLM DNAJC9 DONSON EFCAB14 LRR1 POLD3 RRM1 SPDL1 STIL STMN1 SUV39H1 TAF5 TFDP1 TMEM237 YWHAH

Column: NIHMS1780714-supplement-7.xlsx-TableS6B_BTM_gene_list-Unnamed_82
Caption: (GSEA) on genes annotated in a modular transcriptional repertoire according to their biological functions (**Tables S6A**)
Genes (12): CBFA2T3 CCR7 CEBPE EIF3K HHEX LIF LTA LYN SPI1 TLR4 TNF TNFSF13

Column: NIHMS1780714-supplement-7.xlsx-TableS6B_BTM_gene_list-Unnamed_83
Caption: (GSEA) on genes annotated in a modular transcriptional repertoire according to their biological functions (**Tables S6A**)
Genes (20): AMER2 BAGE CCR9 GABRB1 GAGE1 HTN1 IFNA10 IFNA16 IMPG2 KCTD16 MEFV POU4F2 PPEF2 ST18 SYCP1 TAT TMEFF2 TRDN TRIM49 ZPBP

Column: NIHMS1780714-supplement-7.xlsx-TableS6B_BTM_gene_list-Unnamed_84
Caption: (GSEA) on genes annotated in a modular transcriptional repertoire according to their biological functions (**Tables S6A**)
Genes (330): ADGRE2 AIF1 ALDH2 ALOX5 ANLN AOAH APOBEC3A APOBEC3B ARHGAP11A ASF1B ASGR1 ASGR2 ASPM ATAD2 AURKA AURKB BIRC5 BRCA1 BRIP1 BUB1 BUB1B C5AR1 CCDC34 CCNA2 CCNB1 CCNB2 CCNE2 CCNF CCR1 CD14 CD163 CD1D CD300LF CD302 CD33 CD36 CD86 CD93 CDC20 CDC25A CDC25C CDC45 CDC6 CDC7 CDCA2 CDCA3 CDCA5 CDCA7 CDCA8 CDK1 CDKN3 CDT1 CEACAM8 CEBPA CEBPD CENPA CENPE CENPF CENPH CENPI CENPK CENPM CENPN CENPU CENPW CEP55 CFD CFP CHAC2 CHEK1 CHST15 CIP2A CKAP2L CKS1B CKS2 CLEC4A CLEC4E CLEC7A CPPED1 CPVL CSF1R CSF2RA CSF3R CST3 CSTA CTSH CYBB CYP1B1 DAPK1 DDIAS DEPDC1 DEPDC1B DHFR DIAPH3 DLGAP5 DMXL2 DNA2 DONSON DSCC1 DTL E2F2 E2F7 E2F8 ECT2 EPB41L3 ERCC6L ESPL1 EXO1 EZH2 FANCD2 FANCI FBXO5 FCER1G FCGR1A FCGR2A FCGRT FCN1 FEN1 FES FGL2 FGR FIRRM FOXM1 FPR1 FXYD6 GASK1B GCA GGH GINS1 GINS2 GINS4 GLT1D1 GMNN GPSM2 GRN H2AX HCK HELLS HJURP HMMR HMOX1 HNMT HPSE HSPA6 IFI30 IGSF6 IL13RA1 IL1RN IRAK3 ITGAX KCTD12 KIF11 KIF14 KIF15 KIF18A KIF18B KIF20A KIF20B KIF23 KIF2C KIF4A KIFC1 KLF4 KNL1 KNTC1 KYNU LGALS2 LILRA1 LILRA2 LILRA6 LILRB1 LILRB2 LILRB3 LMNB1 LMNB2 LMO2 LRR1 LRRC25 LST1 LY86 MAD2L1 MAFB MARCKS MCM10 MCM2 MCM4 MCM5 MCM6 MELK MIS18A MKI67 MND1 MNDA MPEG1 MS4A6A MSRB1 MTFR2 MTMR11 MYBL2 MYOF NCAPG NCAPG2 NCAPH NCF1 NCF2 NDC80 NEIL3 NEK2 NLRP12 NOD2 NPL NSD2 NUF2 NUSAP1 OIP5 ORC1 PADI4 PAICS PARPBP PBK PCLAF PCNA PGLYRP1 PILRA PIMREG PLAUR PLBD1 PLK1 PLK4 PLXNB2 POC1A POLA1 POLA2 POLE2 POLQ PRC1 PRIM1 PRKCD PTAFR PTTG1 RAB31 RACGAP1 RAD51 RAD51AP1 RAD54L RASSF4 RBM47 RFC3 RFC4 RFC5 RIN2 RMI1 RMI2 RNASEH2A RNF130 RRM1 RRM2 RTN1 RUMY1 RXRA S100A11 S100A12 S100A9 SACK1D SCPEP1 SECTM1 SEMA4A SERPINA1 SGO2 SHCBP1 SHTN1 SIGLEC7 SIRPA SIRPB2 SKA1 SKA3 SLC11A1 SLC15A3 SLC31A2 SLC7A7 SMC2 SORT1 SPAG5 SPC24 SPC25 SPDL1 SPI1 STAB1 STIL STMN1 SUV39H2 SYK TACC3 TBXAS1 TCF19 TFEC TGFBI TICRR TIMELESS TIMP2 TIPIN TK1 TLR2 TLR4 TLR8 TMEM106C TMPO TNFAIP2 TNFSF12-TNFSF13 TNFSF13 TNS3 TOP2A TPX2 TRIP13 TROAP TTK TYMP TYMS TYROBP UBE2C UBE2S UBE2T UHRF1 VCAN WDFY3 WDHD1 WDR76 ZNF367 ZWILCH ZWINT

Column: NIHMS1780714-supplement-7.xlsx-TableS6B_BTM_gene_list-Unnamed_85
Caption: (GSEA) on genes annotated in a modular transcriptional repertoire according to their biological functions (**Tables S6A**)
Genes (144): ANLN ASPM AURKA AURKB BIRC5 BRCA1 BRIP1 BUB1 BUB1B CCNA2 CCNB1 CCNB2 CCNE2 CCNF CDC20 CDC25A CDC25C CDC45 CDC6 CDC7 CDCA2 CDCA3 CDCA5 CDCA8 CDK1 CDKN3 CDT1 CENPA CENPE CENPF CENPH CENPI CENPK CENPM CENPN CENPU CENPW CEP55 CHAF1B CHEK1 CKS1B CKS2 DDIAS DHFR DLGAP5 DNA2 DSCC1 DTL DTYMK E2F2 E2F7 E2F8 ECT2 ERCC6L ESPL1 EXO1 FANCD2 FANCI FBXO5 FEN1 FOXM1 GINS1 GINS2 GINS4 GMNN GPSM2 H2AX HELLS HJURP KIF11 KIF15 KIF18A KIF18B KIF20A KIF20B KIF23 KIF2C KIFC1 KNL1 KNTC1 MAD2L1 MCM10 MCM2 MCM4 MCM5 MCM6 MELK MKI67 MND1 MYBL2 NCAPD3 NCAPG NCAPG2 NCAPH NDC80 NEK2 NUF2 NUSAP1 OIP5 PBK PCNA PLK1 PLK4 POLA1 POLA2 POLE2 PRC1 PRIM1 PRKAR2B PTTG1 RACGAP1 RAD51 RAD54L RANBP1 RFC3 RFC4 RFC5 RRM2 SACK1D SGO2 SKA1 SKA3 SMC2 SMC4 SPAG5 SPC24 SPC25 SPDL1 STMN1 SUV39H2 TACC3 TIMELESS TIPIN TOP2A TPX2 TRIP13 TTK TUBG1 TYMS UBE2C UBE2S UHRF1 ZWILCH ZWINT

Column: NIHMS1780714-supplement-7.xlsx-TableS6B_BTM_gene_list-Unnamed_86
Caption: (GSEA) on genes annotated in a modular transcriptional repertoire according to their biological functions (**Tables S6A**)
Genes (51): ANAPC10 ATR BUB1 BUB1B CCNA2 CCNB1 CCNB2 CCNE1 CCNE2 CDC20 CDC23 CDC25A CDC25C CDC45 CDC6 CDC7 CDK1 CDK2 CDK4 CDKN1A CDKN1B CDKN2A CDKN2C CHEK1 CHEK2 DBF4 E2F1 E2F2 E2F5 ESPL1 HDAC2 MAD2L1 MCM2 MCM3 MCM4 MCM5 MCM6 MCM7 PCNA PKMYT1 PLK1 PTTG1 RAD21 RBL1 RBL2 SKP2 SMC1A SMC3 TFDP1 TTK WEE1

Column: NIHMS1780714-supplement-7.xlsx-TableS6B_BTM_gene_list-Unnamed_87
Caption: (GSEA) on genes annotated in a modular transcriptional repertoire according to their biological functions (**Tables S6A**)
Genes (20): ABHD17A ACAP1 APEH ATP5F1D BRD2 CBX4 CCDC22 CLPTM1 CORO1A DEF6 H1-10 HGS SH2B1 SIPA1 STXBP2 TECR TGFB1 TLE5 TSC2 UBE2M

Column: NIHMS1780714-supplement-7.xlsx-TableS6B_BTM_gene_list-Unnamed_88
Caption: (GSEA) on genes annotated in a modular transcriptional repertoire according to their biological functions (**Tables S6A**)
Genes (16): CCNC COPS5 CUL5 ERBIN HDAC2 MCTS1 NEK7 PCNP PPP1R12A PSMA6 PSMC6 RAD21 RBM7 TLK1 UBA3 VPS4B

Column: NIHMS1780714-supplement-7.xlsx-TableS6B_BTM_gene_list-Unnamed_89
Caption: (GSEA) on genes annotated in a modular transcriptional repertoire according to their biological functions (**Tables S6A**)
Genes (33): ARHGAP6 ARID4A ATAD2 CDC6 DCK E2F7 ERBIN EZH2 FBXO5 GMNN H2BC12 HMGA1 HOXA9 MAP4K1 MCM2 MCM4 MCM6 MEIS2 MELK NR3C2 OSBPL7 PCLAF PCNA POLE2 RAD51 RANBP1 RFC1 SRSF1 STMN1 TLE4 UNG WEE1 ZNF367

Column: NIHMS1780714-supplement-7.xlsx-TableS6B_BTM_gene_list-Unnamed_90
Caption: (GSEA) on genes annotated in a modular transcriptional repertoire according to their biological functions (**Tables S6A**)
Genes (15): AKT1 BCL2L1 CDC34 DNM2 EHMT2 FLNA GSPT1 MAD1L1 PPP2R1A PSMD3 RBM38 SESN3 STRADB TGFB1 TSC2

Column: NIHMS1780714-supplement-7.xlsx-TableS6B_BTM_gene_list-Unnamed_91
Caption: (GSEA) on genes annotated in a modular transcriptional repertoire according to their biological functions (**Tables S6A**)
Genes (47): ACHE ANK1 ARHGEF12 ASPM BASP1 BRCA1 CCNB1 CDC20 CDH1 CDK1 CEBPA DDIAS ECT2 EPB42 FBXO5 FES FHL2 GATA1 GSN HBZ HMGB2 KIF4A KLF1 KLF4 KNL1 LILRB1 LST1 LYN MSH2 MYH10 PAK1 PLCG1 PLXNB2 RXRA SDC2 SEMA4A SOD2 SPTA1 SPTB STMN1 TAL1 TIMP2 TMOD1 TRIP13 TYMS TYROBP VCAN

Column: NIHMS1780714-supplement-7.xlsx-TableS6B_BTM_gene_list-Unnamed_92
Caption: (GSEA) on genes annotated in a modular transcriptional repertoire according to their biological functions (**Tables S6A**)
Genes (22): BRCA1 BRCA2 FANCD2 FANCG FANCI FEN1 GTF2H1 H2AX LIG1 MRE11 PCNA POLD1 POLD3 POLE2 RAD50 RAD51 RFC2 RFC3 RFC4 RFC5 RPA1 RPA3

Column: NIHMS1780714-supplement-7.xlsx-TableS6B_BTM_gene_list-Unnamed_93
Caption: (GSEA) on genes annotated in a modular transcriptional repertoire according to their biological functions (**Tables S6A**)
Genes (12): LSM3 LSM5 MAGOH RBMX SF3B6 SNRPA SNRPD1 SNRPD2 SNRPD3 SNRPE SNRPF SNRPG

Column: NIHMS1780714-supplement-7.xlsx-TableS6B_BTM_gene_list-Unnamed_94
Caption: (GSEA) on genes annotated in a modular transcriptional repertoire according to their biological functions (**Tables S6A**)
Genes (27): BUB1 CENPK CHEK1 EXO1 FIGNL1 GMNN MCM6 MSH2 MSH6 NCAPG2 PCNA POLA1 POLD3 PRIM1 RACGAP1 RFC2 RFC3 RFC4 RFC5 RMI1 RPA3 SMC1A SMC2 SSBP1 TMPO TOPBP1 ZWINT

Column: NIHMS1780714-supplement-7.xlsx-TableS6B_BTM_gene_list-Unnamed_95
Caption: (GSEA) on genes annotated in a modular transcriptional repertoire according to their biological functions (**Tables S6A**)
Genes (15): ABHD17A ACAP1 BRD2 CNOT3 CORO1A DEF6 DGKZ GNB2 H1-10 HGS MAZ NR1H2 NRBP1 SH2B1 UBE2M

Column: NIHMS1780714-supplement-7.xlsx-TableS6B_BTM_gene_list-Unnamed_96
Caption: (GSEA) on genes annotated in a modular transcriptional repertoire according to their biological functions (**Tables S6A**)
Genes (30): CDC45 CDC6 CDC7 CDK2 CDT1 EXO1 FIRRM KIF15 MCM10 MCM2 MCM3 MCM4 MCM5 MCM6 MCM7 MCM8 MND1 OIP5 ORC6 PARPBP PCNA PLK4 POLA1 POLA2 POLE2 PRIM1 PRIM2 RPA2 STIL TPX2

Column: NIHMS1780714-supplement-7.xlsx-TableS6B_BTM_gene_list-Unnamed_97
Caption: (GSEA) on genes annotated in a modular transcriptional repertoire according to their biological functions (**Tables S6A**)
Genes (34): ASF1B ASPM AURKA BUB1 BUB1B CDC20 CDC25C CENPE CENPU CEP55 CKAP2L CLSPN ECT2 ERCC6L ESPL1 FBXO5 GINS2 HJURP KIF14 KIF20A KIF23 MYBL2 NCAPG NDC80 NUSAP1 PLK1 PRC1 RAD51AP1 SGO1 SPC25 TPX2 TRIP13 TUBG1 WEE1

Column: NIHMS1780714-supplement-7.xlsx-TableS6B_BTM_gene_list-Unnamed_98
Caption: (GSEA) on genes annotated in a modular transcriptional repertoire according to their biological functions (**Tables S6A**)
Genes (19): CASP2 DNMT1 DTYMK E2F7 H2AX KIF4A MAD2L1 MCM2 MCM3 MCM4 NASP PCNA PRKDC RANBP1 RFC5 RNASEH2A TIMELESS TOPBP1 ZWINT

Column: NIHMS1780714-supplement-7.xlsx-TableS6B_BTM_gene_list-Unnamed_99
Caption: (GSEA) on genes annotated in a modular transcriptional repertoire according to their biological functions (**Tables S6A**)
Genes (21): CDC6 CIT DCLRE1A E2F7 ERBIN FBXO5 KNTC1 MCM4 MELK NASP PCNA PKMYT1 POLA2 POLE2 PRIM1 RAD51 RANBP1 SKP2 SLBP STMN1 WEE1

Column: NIHMS1780714-supplement-7.xlsx-TableS6B_BTM_gene_list-Unnamed_100
Caption: (GSEA) on genes annotated in a modular transcriptional repertoire according to their biological functions (**Tables S6A**)
Genes (16): ACTL6A ACTR6 ARMC1 CASP8AP2 CETN3 NIF3L1 NOC3L NUP37 ORC3 ORC4 PCNA PMS1 SMC1A TMPO UPF3B XPO1
